Source: Rummagene, which extracts columns of genes from supplementary tables. Genes are given as human symbols even where the study used another organism, and not in the table's order.

Genes (145): SMAD2, RUVBL2, ARID1A, TP63, ATF3, CEBPD, STAG2, CTBP1, MYH11, ZBTB11, GATA1, FOXA2, MAX, SS18, RBBP4, RUNX1, MYC, IRF9, RBBP7, SPI1, SFPQ, GATA2, RBFOX2, ATF2, MAZ, SP1, TAL1, MAFK, SMARCA4, HDAC2, OLIG2, CEBPB, NR2F1, HEY1, PGR, SMC1A, MITF, FLI1, NFATC1, RUNX1T1, RELA, ERG, TLE3, EZH2, ETV1, CTCF, ZNF513, BATF, DPF2, NOTCH1, TEAD4, HAND1, CREM, CUX1, JUND, KMT2A, HAND2, SOX2, E4F1, TF, NFE2L2, TEAD1, POU2F3, CEBPG, HMGB2, L3MBTL2, SS18L1, AHR, EP300, LYL1, ESR1, STAT3, PROX1, BAHCC1, NFIB, ARID2, FOXO1, RBPJ, CBFA2T3, SOX10, POU5F1, TCF12, GABPA, IRF8, MTA3, FOXA1, SKIL, CREB1, ZNF600, IKZF1, TFAP2C, RING1, CEBPA, SUPT5H, MYBL2, CBFA2T2, TP53, SNAI2, ATF7, JUNB, EP400, ATF1, ATF4, RNF2, BCOR, SMARCA2, BATF3, BRD4, BRD9, ETV6, POU2F1, MXI1, NKX2-2, NFE2, GATA3, ARNT, HDAC1, FOXP2, ZBTB7A, TCF3, SUMO2, SMARCC1, POU2F2, MTA2, ARID1B, CHD2, HIF1A, ASH2L, AR, MAU2, SMAD1, MYOD1, JUN, BMI1, EHF, ZBTB9, NR3C1, LMNB1, WDR5, EPAS1, TFAP2A, FOS, PAX7, NPM1, ETS1
Column: mmc2.xlsx-Foglio1-Unnamed_2

Genes (21): SMAD7, HSPB6, PIR, METTL27, OTOF, CD4, SAMD11, KLHDC7B, GPR179, ZNF625, SBSN, RNF224, MPP7, GPR35, HEY1, DEGS2, CYP4F11, IQCN, WNK4, CACNA1G, CYP2W1
Column: mmc3.xlsx-Foglio1-BBCL_UP_Parental_vs_Untreated

Genes (11): SIGIRR, GGT5, ITGA10, GRB7, ZNF593, PCDHGB7, SPTBN5, MYH16, LAPTM5, IGFBP4, TM4SF4
Column: mmc3.xlsx-Foglio1-BBCL_DOWN_Parental_vs_Untreated

Genes (12): APOBEC3H, METTL27, PEDS1-UBE2V1, TMEM132B, PIR, HEY1, MEIG1, H3C2, YPEL4, PCDHGB7, H2AC17, CYP2W1
Column: mmc3.xlsx-Foglio1-BBCL_UP_Lc2x3_vs_Untreated

Genes (13): RXFP4, IGFBP4, AHRR, LAPTM5, SIGIRR, GGT5, CCDC180, ITGA10, MYH16, ATP4A, ANKRD20A1, KRT15, PLEKHA7
Column: mmc3.xlsx-Foglio1-BBCL_DOWN_Lc2x3_vs_Untreated

Genes (230): ARHGEF6, HLA-DQB1, LMNTD2, ANG, PLAAT4, ARMH1, DEGS2, SLC7A9, ANKRD65, NDST3, THPO, LMOD1, PLCD4, TMEM200B, HHIPL2, TP53INP1, IRF9, GRIN3B, CATSPERG, P2RX6, OTOF, EXOC3L4, SCX, CPNE5, ROPN1B, MAP2K6, KLHDC9, HBA2, CCDC170, ABAT, DCT, PIEZO2, HID1, IQCN, NFE2, TLX2, PSD2, HGFAC, CGNL1, BTG2, KCNT1, AQP3, CACNA1H, H3C6, APOBR, NHSL2, PRAM1, CIBAR2, ERAP2, PRODH, HBA1, LRRC66, MOCOS, CCDC194, CFAP52, DNAH2, COL5A3, DQX1, FTCD, DRC12, RPS10-NUDT3, GIP, SMAD7, THSD7B, NTN5, ATP10D, PERM1, FAT4, ESPN, WNT4, HLA-DPA1, LDHD, COL1A1, GPER1, CCDC148, RNF144B, SMIM38, CALML6, PRPH, DNM1, HR, FUT3, CLEC18C, PNCK, VWA1, CRIP1, NHLRC4, LRRC74B, ACKR2, TJP3, ARMC12, PCDHGA10, NKPD1, TCP11L2, TTLL6, ATP4A, GLRX, FBXO15, SH2D6, MVP, CDA, UBA7, DNAAF1, VTN, SORCS2, TNXB, CCER2, PRSS16, PCDHGC5, PPP1R42, SESN3, OSBPL7, CGB5, ID2, MEGF6, UPK3B, PMEL, NEU4, MXD4, NAPSA, TEX52, LRRC56, KLK15, PCDHA5, MAFB, RNASE4, RAB26, CYP46A1, TBC1D10C, RGS17, ANGPTL7, GALNT15, NPHS1, ST6GALNAC2, PARP10, NTF4, BMF, ALDH2, ZNF843, TMEM169, LDB3, RASA4, C1QTNF12, PDZD2, KIAA0319, PCDHA3, EFCAB5, SELENBP1, CHST6, RGS6, TNS1, APOL1, ANXA8L1, UNC13D, RORC, COL9A3, PACRG, PRSS35, PIK3R3, CGB1, TMEM37, KLHL41, FAM187A, EXOC3L1, VWA5A, ELANE, ALDH8A1, DDX60, TNFSF10, MAPK15, DNAJB13, TMT1A, ALDH3B1, PSMB9, ADA2, CLEC4F, PCDHGB1, LRTOMT, SLC23A3, SYT11, YPEL2, TBC1D26, HRH4, LRRC4B, PCDHA2, KIF26B, PADI2, CLEC18A, CATSPERE, PLXDC1, RAB17, CD72, AMY2B, CFAP206, CALY, TRANK1, GPR68, DAND5, SAMD11, PRRT2, CLIC3, PYGM, SLITRK6, ANXA8, NANOS3, HEY1, PKD1L1, IZUMO4, CD7, PAK6, GPR132, PLD1, KCNF1, EXTL1, GPM6A, CGB7, FBXO32, TLR3, HPX, PLIN4, TMEM278, RINL, LYPD3, PCDH18, PJVK, GPT, LRRC7, FAXDC2, PIK3IP1, SMAD6
Column: mmc3.xlsx-Foglio1-LC2_UP_Parental_vs_Untreated

Genes (76): ETV5, ACOX2, LIF, JUN, PDE2A, TNFRSF12A, CTSC, CSF3, SPRY4, ENOX1, EMP1, ITGA10, SLC7A5, LCTL, ADAMTS4, FGF1, GJB4, VGF, STC1, SERPINA3, RGCC, GCLM, FOSL1, TLR1, CHAC1, NRROS, IER3, TNS4, MYEOV, GLDC, CALB2, TMEM158, SLC20A1, SERPINE1, CDCP1, MFSD2A, NT5E, PLAUR, SCHIP1, DUSP6, APLN, BATF3, GJB3, GPR3, MAFF, TLR6, MYH16, HKDC1, PHLDA2, GP1BB, ETV4, STK17A, SIGIRR, FERMT1, EPS8L1, ROBO4, PCDHGB5, INHBE, DUSP5, GPAT3, NLRP12, RPL36A-HNRNPH2, BMP6, MMP1, RGMB, CCN1, PREX1, EGR3, EGR4, ZNF593, SERPINB8, SHH, BCAT1, CNIH3, EGR1, CXCL8
Column: mmc3.xlsx-Foglio1-LC2_DOWN_Parental_vs_Untreated

Genes (128): TRIM39-RPP21, MXD4, PARP10, RTL1, GPM6A, NANOS3, EXOC3L4, SAMD11, SLC47A2, CCDC170, PSMB9, ZSCAN31, GALNT15, PEDS1-UBE2V1, ALDH3B1, EMCN, IQCN, LDB3, H3C10, H4C14, TP53INP1, VTN, HEY1, CDC42BPG, RAB26, ACKR3, ZNF467, TMT1A, PIK3R3, CD7, RORC, ERAP2, HBA2, SLC6A13, HOXC4, FBXO32, CFAP206, H2BC5, RFPL2, PLCD4, CRIP1, YPEL4, CGNL1, LDHD, DDX60, CLIC3, ARMH1, GPR132, SLC44A3, PINK1, PYGM, DQX1, SHF, ESPN, CLEC18A, F10, TMEM132B, PACRG, FAM187A, PBX1, TNS1, CGB8, YPEL2, SELENBP1, GPER1, TNNC1, CTSO, PNCK, ARHGEF6, FAT4, COL9A3, DHDH, ELAVL3, ST6GALNAC2, TMEM278, CYP2W1, PIK3IP1, PCDHGB7, H4C15, OAS1, CGB5, CLEC4F, H3C6, SSBP2, PRPH, APOBEC3H, BMF, IZUMO4, ID2, BTG2, EXTL1, MSLN, ELANE, RSPH14, CYP26A1, DNAH2, VWA1, SEMA3D, CHST6, PRRT2, CLEC18C, ANKRD65, RAB17, SLC7A9, PRODH, TOB1, APOL1, CIBAR2, NDST3, ANXA8L1, BBS12, HLA-DQB1, CDA, TNFSF10, ATP4A, PLAAT4, H2BC21, PIEZO2, MAP2K6, ABAT, MAFB, UNC79, FAM174B, BTC, TJP3, ZMYND12, H2AC6, SYNC
Column: mmc3.xlsx-Foglio1-LC2_UP_Lc2x3_vs_Untreated

Genes (66): SERPINB8, RXFP4, JSRP1, PDE2A, CDCP1, KCNK5, ANKRD20A1, PCDHGB1, FAM47E-STBD1, CD68, SHH, TERT, ROBO4, ITGA10, FOSL1, TMEM158, ETV4, SERPINA3, FERMT1, ADAMTS4, TLR1, PLAUR, SLC7A5, ZNF593, GGT5, PHLDA2, NRROS, SLC20A1, EPS8L1, CSF3, LIF, ARHGEF2, MYEOV, EPHA2, FGF1, C2CD4D, THSD4, SERPINE1, DUSP6, EGR1, GJB3, CFP, MAFF, MYH16, FUT1, VGF, NTSR1, FOS, PTX3, IER3, EGR4, ZNF462, STX1A, MMP1, TNS4, DUSP5, MFSD2A, ETV5, SIGIRR, GLDC, PLXNA1, NT5E, SPRY4, EGR3, GPR3, RASGRF1
Column: mmc3.xlsx-Foglio1-LC2_DOWN_Lc2x3_vs_Untreated

Genes (65): MIA, MEIS2, SPINT2, CARD16, CACNA1A, TOX2, P3H2, CD14, PCDH1, KANK4, TMEM40, LMNTD1, LRRC7, NNT, TRIML2, CCM2L, FAM47E-STBD1, KLK8, EN2, CSF1, LAPTM5, PCDHGB1, RTN1, ATP1B1, PROX2, COL3A1, PDZK1IP1, PIEZO2, IGF2BP1, ALDH3A1, ZNF608, COL1A2, COXFA4L3, EMCN, P2RY6, ALDH8A1, ANK1, ANGPTL7, C7, KLK7, HLX, CACNG4, ITGA3, FZD8, ANKEF1, PXMP4, FRAS1, SCG2, TNFSF18, FLNC, CYP26B1, RASGRF1, DSEL, STAC2, SHOX2, SLITRK6, CP, NTS, FGF9, KLK6, LRP1B, COLEC10, ATP2B2, CSF3, KLK5
Column: mmc3.xlsx-Foglio1-LC2_UP_Parental_vs_LC2x3

Genes (66): BSPRY, SAMD9, MCC, RUNDC3B, UGT3A2, TMTC1, POC1B-GALNT4, GPR63, AGAP2, SORL1, DRC7, GNAQ, ATP10D, NALF1, GLUL, HUNK, NAV3, CYP26A1, RGL1, CRB1, ZDHHC2, TMEM92, DNAJC6, DCDC2, DOCK3, ATRNL1, ENOX1, KRT81, ODAD2, SH3BGRL2, WNT5A, FAM131B, ARNT2, TRIM9, JPH1, NTRK1, FRMD6, SLIT1, NKX2-1, MSRB3, C1orf21, HLA-DRB1, FSTL5, CNRIP1, HS3ST3B1, LRP12, POU2AF3, ELOVL2, FOXQ1, STBD1, GCNT1, DOCK4, MAP3K5, MPP7, SMIM10L2B, CHN2, SMARCA2, PRDM6, OXR1, TMSB15B, PTX3, ANGPTL2, PRKACB, ATXN1, ALDH1L2, SYTL4
Column: mmc3.xlsx-Foglio1-LC2_DOWN_Parental_vs_LC2x3

Genes (693): PIR, RPL3L, GAL3ST2, TGM1, PNRC1, ESPN, RAB26, ZNF311, ENTREP1, SLC22A31, CLEC4F, PLA2G6, MAPK15, NALF1, C11orf21, RINL, FBXO32, DNAI1, CCDC149, NLRC3, GPR35, ATP2A3, SYNE4, NDUFC2-KCTD14, CYP46A1, SCX, STAB1, HRC, SESN2, UNC13D, TTLL6, RGS17, PCDHGC4, ARHGAP30, SHF, ERV3-1, TNFRSF14, CTSO, ZMYND12, NUTM2E, LY6D, CRB2, PABIR3, ELAVL3, SH2D6, FUT3, ZBTB1, ME1, H2AC18, ROPN1B, TF, FAM246C, TMEM86A, NPIPB6, ANXA2R, CCDC170, OSBPL7, PCDHGA10, GOLGA6D, CARD14, NEDD9, ZC3H6, CYSRT1, CIMIP2A, CHST6, ZSCAN31, ATP4A, CLIC3, IFNL3, SLC34A3, LCA5, KRTCAP3, IZUMO4, DHX58, MST1, GPR132, ZFP2, PCDHB12, PSMB9, TEX22, NPIPB8, BANK1, CIMAP1B, ZNF625, TCEANC, EPHB6, UNC5B, PANX2, DBH, DENND1C, ERAS, DKKL1, IGFN1, PLXDC1, PLD1, HSPB9, MPL, FHDC1, DNM1, BTG2, MYH7B, CFAP206, BTC, CREBRF, PAQR6, SLFN5, FAM174B, CILP2, C1RL, AOC3, ANXA8, NAPSA, ACAP1, PACRG, SEPTIN12, RHOB, ZNF846, PIK3R3, TPPP3, RDH12, IFIT3, GPNMB, GPT, MORN3, KRABD2, DLEC1, UGT3A2, RAPSN, ESPNL, TRANK1, YPEL2, SLC6A13, BGLAP, GPER1, C10orf95, STRC, H2AC11, PCDHGB2, P2RY4, LMNTD2, C13orf46, RNF223, LASP1NB, ZNF425, PERM1, TMEM132B, SLC49A3, ZNF233, EVX1, PLCH2, STUM, TMEM178A, TAS1R3, LTK, SPEM2, SIGLEC16, TP53INP1, SRRM5, TMEM130, ANO9, DNAI7, ADPRHL1, HSPB6, METTL25, KIAA0319, PPEF1, GOLGA6B, ATF3, IRF4, DRC12, H2BC15, SSC5D, HHIPL2, ZNF568, PILRA, TRIM16, CCDC148, LRRC7, SPTB, PLAAT4, HPD, KLHDC7B, CLMP, HLA-DOA, LTA, GALR2, MYCBPAP, C9orf50, BAMBI, ASTL, TRIM74, ACRBP, GPR68, RNASEL, ANGPTL7, RFTN2, ZNF880, C1orf53, ZNF660, CALY, ATP5MF-PTCD1, HHIPL1, UPK1A, WAS, TBC1D10C, C1S, MAP1A, ZNF442, PCDHGA4, CGB2, CRIP1, H3C6, ABCC8, RIBC1, PDGFRB, LAG3, DPYSL4, TRIM50, FSCN2, ELAPOR1, CDNF, PPM1M, TNFRSF10C, ARX, H2AC15, PIK3IP1, CLDN6, FCGBP, KLHL3, ATP10D, CAPN3, LDHD, PTGER1, CCER2, SLAIN1, CCNG2, SMAD6, MYO15A, HERC6, ARMC12, LDB3, ABAT, ALDH2, PLCL1, EPX, EFCAB5, CDC20B, ABHD4, LRRC66, C3, UPK2, ALPG, SIGLEC11, H2BC5, SDR42E2, TLX2, C1QTNF12, MYO7B, SDCBP2, ANXA8L1, GRIK5, NPR3, CRACR2B, CFAP70, REM2, PROC, KCNN1, ACKR2, CFAP53, AMY2B, CCDC194, SLC5A10, TNS1, ABHD1, KISS1R, NTN5, TTC21A, EPHX2, COL16A1, NLRP6, DNAAF8, AKAP3, ADGRF3, SLC25A45, RAB17, CARNS1, PCSK4, SP7, LCNL1, DNAH2, SEPTIN1, PLIN4, FRMPD1, WNK4, SYNGR4, MVP, C8G, DRC7, MEFV, PYGM, OPTN, LRRC56, ARHGEF6, SNAI2, WNT4, ALDH3A1, TRIM73, HPX, DUOX2, RANBP3L, WFIKKN1, CNGB1, TMEM37, THPO, OASL, RNASE4, HEATR4, SAMD11, PRODH, IRF1, SRL, PDZD2, OMP, H2BC6, SPOCK3, TBC1D26, TLL2, H3C10, ZNF843, ARMH4, MC1R, LRRC74BNL, NKG7, PRAM1, CGB8, HLA-DQB1, NPIPB7, SDS, SPACA9, SCN4A, RSPH14, IL2RB, DDX60, SELENBP1, KLC3, NEU4, PBLD, CPZ, TMPRSS13, CLUL1, METTL27, KCTD16, DNAJB13, TTC34, BTBD17, TTC16, ALDH3B1, PCDHA3, JPH3, FUT5, KCND1, PRSS35, FNDC11, FOXH1, CAPN5, CRIP2, PATL2, CATSPERG, PTK2B, CES4A, CYP4F11, TMEM278, GPM6A, ANXA9, SAP25, RIMBP2, TRIM72, BEST4, SPEM3, PLA2G4C, SLC25A34, H2BC21, LRRN4, HGFAC, ZNF610, ANKRD24, PYROXD2, VMAC, ZNF117, SPACDR, GCNA, ARHGAP4, CORO6, MUC6, ANGPTL2, GABARAPL1, CACNA1G, CACNA2D4, CIBAR2, DNAAF1, ZBTB20, LCN12, SLC44A4, RSPH4A, NPIPB15, GLRX, TNK1, IFI27, CBLN3, PAK6, CLU, C2, SLC7A4, CDA, NEURL3, NOXRED1, VWA1, RFPL2, MYO15B, SHISA7, DHH, IL3RA, PLEKHA6, MUC20, RNF225, NFE2, ARHGEF33, DUOXA2, CFAP74, SLC23A3, CCDC116, H3C12, H4C5, RGS11, KRTAP5-1, OTOF, PRAP1, ACKR3, PLEKHG1, SYT15B, SYT3, ZNF563, SH2D3C, DOK7, ADAMTS13, FAM151B, MYOM3, ASCL5, HRH4, ATCAY, GLT8D2, TRPM4, ADAMTSL4, GATA2, IGSF22, UBA7, HEY1, SERPINI1, XKRX, BBS12, TCP11L2, CLPSL1, C20orf204, MAFB, CGB1, KLK15, EPN3, IQCN, TNXB, BOLA1, GHRL, TMEM88, H2BC4, DQX1, H4C14, TYMP, REPS2, RASA4, NMRK2, CGB5, CD24, CCDC188, ANKK1, PCDHGA6, RTBDN, TRIM54, ZNF214, LAMP3, ELN, PRPH, RABL2A, TMEM217, MXD4, CACNA1H, RNF224, NANOS3, BMF, TDO2, SESN3, CNGA4, UTS2R, PLIN1, DCST2, ADA2, ABCF2-H2BK1, COLQ, PRKN, EFHB, PCLO, LRRC46, ELANE, CSDC2, ESRP2, PADI3, EMILIN3, STXBP5, PKD1L2, ITIH6, ATOSA, DCT, FER1L5, C17orf114, SPATC1, CLEC18A, CCDC183, PJVK, CD72, KLHL24, ARRDC3, H4C15, HECW1, NTN3, IFITM10, SMAD7, MPP7, MKRN2OS, CCNP, APOBEC3H, LRRC37A3, TSPYL2, PRSS27, PADI2, GRM2, SP140, FAM25C, RNF144B, DEGS2, NKPD1, TAS1R1, H2AC6, LRRC74B, GPR179, PODNL1, SLC43A2, PCDH18, ALDOB, PNCK, CPNE5, GOLGA8M, CD4, PLA2G10, IL21R, ID2, FTCD, CFAP52, MEGF6, TRPM5, TNNC2, H2BC7, PPP1R42, ZNF385C, FREM1, ESRP1, BAIAP2L2, SLC4A9, TTLL3, MDK, SLC22A11, NTF4, SERPINF2, RGS6, GLI1, CLEC18C, ITIH2, TMTC1, ZNF559-ZNF177, AKR1C2, TMEM232, CGB7, FAM227B, COL20A1, TCEA3, STPG3, SMIM38, OSGIN1, PLCD4, FES, CATSPERE, MEIG1, GAPDHS, PRRT2, ASIC4, C19orf38, CTRB1, EXOC3L1, LDLRAD4, SLC7A8, HMCN2, ST6GALNAC2, CIMIP6, DUSP15, ZNF536, IGFALS, ARMH1, THEM5, ODAD1, PTGDS, CYP2W1, CDHR2, SPATA31J1, SBSN, GOLGA6A, APBB3, CGNL1, ALOX12B, SPMIP4, ALS2CL, COL9A3, CATSPERT, SMAD9, P2RX6, EGF, ALPK1, PIPOX, CGB3, FUT7, ODAD4, CAPS, MXRA8, TBC1D28, GPHA2, CALCOCO1, CLTRN, SLC16A8, IDNK, ST8SIA6, APOBR, ANG, CALML6, SLC16A13, HAPLN2, PCDHA5, TEX44, NPHS1, LENEP, GOLGA6C, LHX3, CEND1, FAM228B, EXTL1, VWA5A, LGR6, TMPRSS9, HS6ST3, MAP6, CLEC18B, HMOX1, HSD17B14, SULT1A1, KAZALD1, KCNT1, SCRT1, NPIPB9, ITGAM, ATP2A1, CCDC187, GALNT9, DUOXA1, ABCC11, AQP3, EXOC3L4, SLC7A9, ANKRD65, PNPLA7, DNAI3, ABCC2, KCNA7, TOB1, SNPH, ZNF648, LMOD1, RFPL4A, VILL
Column: mmc3.xlsx-Foglio1-LC2_BBCl_UP_Parental_vs_Untreated

Genes (182): EMP1, PDE10A, LTBP2, RGCC, PCDH1, CALB2, THSD4, HAUS7, MYBPH, GPATCH4, RASGRF1, FBXO5, CXCL5, STK17A, SERPINA3, GINS4, PYGB, BCL2, GINS2, SPRY4, PCDHGB5, MFSD2A, F2R, TGM2, TCF7, KRT81, NCAPH, NPTX1, TYMS, CCL22, PRND, CDCA4, MBP, ECT2, CDCP1, CRISPLD2, F2RL1, SPRY1, RRM2, XDH, GJB4, CSF3, SHISAL1, CHDH, ARHGAP11B, PTX3, NT5E, CTSC, LRRC26, KLF12, KCNK5, FGF1, WDR76, NCEH1, TENT5A, GPR3, ETV5, ABCA10, PLAUR, SOX9, KLK6, ITGA10, ACOX2, MCM10, SCN1B, SHANK2, CNIH3, CDRT15, FOXQ1, RAD54L, MYH16, CFAP57, SERPINE1, RSPH9, CARD10, FOSL1, RFC3, LYZ, PRNP, EPHA2, MCM7, POLR1G, E2F7, SCHIP1, CCDC68, CCNE2, PEDS1-UBE2V1, PHLDA2, SEZ6L, NTSR1, SLC29A1, IGFBP5, COL13A1, SLC20A1, TNFRSF6B, ETV1, RPRML, DUSP7, DUSP5, E2F8, NR2C2, EBF2, STMN3, MMP1, EGR3, FEN1, AGT, FANCD2, PLCXD3, EXO1, LAPTM5, GPX1, GPAT3, SIGIRR, TGFBI, GCLM, ETV4, RXFP4, EGR1, LRAT, CXCL1, UBE2C, FZD8, GLDC, NRROS, KCND3, UHRF1, KRT86, NOD2, F2RL2, MCM2, SLC19A1, SEMA6B, GRB7, MYEOV, KIAA1755, TMEM158, SRGN, POLA2, CXCL8, TRABD2A, SHH, POU5F1B, TNFRSF12A, ADAMTS4, FERMT1, TMEM179, APOBEC3A, TAF5, GGT5, CDC45, TNFSF8, KRT18, CFAP45, TOX2, IGFBP4, ASDURF, RMI2, TM4SF18, SDC1, KCNN4, STC1, APLN, GJB3, PLAU, CTXN1, TNFRSF1B, ADORA1, NES, PMEPA1, FHAD1, DUSP6, TNS4, VGF, MEOX1, NPAS2, OSR1, SH3TC2, ANO1, ROBO4, XRCC2, SLCO1A2
Column: mmc3.xlsx-Foglio1-LC2_BBCl_DOWN_Parental_vs_Untreated

Genes (295): CLEC18A, TP53INP1, CATSPERG, H2BC18, LY6K, ATF3, ENTREP1, H3C10, CALML6, GPT, CGB2, MMP28, FANK1, NKPD1, ST6GALNAC2, ADPRHL1, RHCE, RGS6, YPEL2, REPS2, ACSBG1, TF, ARMH1, ALDH1A1, RFPL2, TCEANC, ZCWPW2, SYT3, MUC20, PNRC1, BICDL2, GOLGA6B, H2AC17, TAFA2, DHRS2, VWA1, ACRBP, CACNA1G, ABHD1, GPM6A, ALDH3B1, CSF3R, DUOXA1, H2AC18, KCNA7, EPN3, HHIPL2, CGB8, CRIP2, THPO, GPER1, BAMBI, RAB39B, RORC, C8G, NEU4, TEX54, NANOS3, ALPG, ANXA9, PIK3IP1, RND1, H2AC11, GPR68, DNAI4, DRC7, TRIML2, HPD, DNAI3, APOBR, MAP1A, LST1, RIBC1, SYNC, IL3RA, SP7, SAMD11, TTC16, ANO9, CARNS1, DNAH2, EFCAB6, FAM227B, VWA5A, PCLO, ABCC2, DPYSL4, APOBEC3H, BANK1, H2AC15, H3C2, PLIN4, RAPSN, H4C5, CYP2W1, H2BC6, PLCL1, RINL, CGB1, SLC22A11, METTL27, CLEC18C, SBSN, CYP4F11, CCDC194, ADA2, B3GNT8, PEDS1-UBE2V1, ZNF582, TCP11L2, ZNF568, ZNF425, MEIG1, ASCL5, FBXO32, BBS12, SMAD6, PIR, DNAI7, H2AC8, GOLGA6A, CFAP52, CGB3, CATSPER3, AK9, DHDH, GPR35, IFITM10, LDB3, EXOC3L4, UCP2, CHN2, CRIP1, RNF224, HRC, ZSCAN31, CLIC3, PNCK, TRIM67, INSYN2A, UNC79, OTOF, UPK2, ACKR3, GOLGA6C, H2AC19, CDRT4, TTC34, FAM174B, CHST6, IQCN, LDHD, VTN, H2BC5, TCEA3, SLC7A9, P2RX6, PCDHB11, RSPH4A, BTG2, PRSS35, C17orf114, CIMIP2A, FOLR1, RTL1, BNIPL, DEGS2, CREBRF, BMF, PYGM, DQX1, FUT3, MEFV, ZNF610, CLTRN, GADD45G, H2BC15, CFAP206, GPR132, SLC7A4, ITIH6, RHOB, CIBAR2, NTN5, CTSO, H2BC21, REM2, PLCH2, KRABD2, FAM187A, TRIM39-RPP21, EFHB, CAPS, CD4, LHX3, HLA-DQB1, PATL2, CFAP221, TAS1R3, SHF, TMEM253, IDNK, ZNF559-ZNF177, SLC6A19, ZFP2, TMEM130, ARHGEF6, AKAP3, CYSRT1, H2AC6, CKM, TMEM132B, SIGLEC1, BTC, TNNC1, GOLGA6D, LRRC66, PRODH, EGF, F10, ARRDC3, EMCN, ODAD4, GPR78, NEURL3, H2BC7, H4C14, PIK3R3, RGS17, HEY1, NHSL2, SPTB, CFAP53, ALDH2, ASTL, RNASE4, EXTL1, TPPP3, CATSPERE, PERM1, NME9, H4C15, PLD1, ZNF433, SLC6A13, LCA5, SLC43A2, ME1, BEST4, ELAVL3, COL20A1, TDO2, H3C6, ABAT, ELANE, NPIPB8, DMGDH, SLC47A2, ZNF536, ATP4A, CDA, ID2, TLL2, LRIG3, TEX52, CGB5, ATP10D, SESN2, GABARAPL1, TRIM72, SMAD7, CCDC170, YPEL4, IL21R, DLL4, CLU, DUOX2, MAFB, PRPH, ESPN, RAB17, SELENBP1, ZMYND12, PJVK, H2BC8, IZUMO4, H1-2, KLK15, COL9A3, ACOXL, C2, GUCY2C, MT1X, ATP8A1, SKIDA1
Column: mmc3.xlsx-Foglio1-LC2_BBCl_UP_LC2_BBClx3_vs_Untreated

Paper: PMC13714175 (part 1 of 2)
